Paper: PMC6885781
Source: Rummagene, which extracts columns of genes from supplementary tables. Genes are given as human symbols even where the study used another organism, and not in the table's order.

Column: JO2019-5879616.nxml--Reagent
Genes (5): PTPRC PECAM1 GYPA ITGB1 THY1
